Paper: PMC12578292 (part 2 of 2)
Gene lists read by software from the paper's tables and supplementary files (Rummagene). Names were converted to human gene symbols, whatever the organism studied; row order is not kept.

Column: pwaf049_suppl_supplementary_table_7.xlsx-DTU_in_each_patient-Gene_Symbol
Genes (1883): AAMDC, AAR2, AARSD1, ABCA5, ABCB6, ABCB8, ABCC3, ABCC6, ABCD3, ABCF3, ABHD11, ABHD14B, ABHD16A, ABHD17B, ABHD5, ABLIM2, ABO, ABR, ACAA1, ACAA2, ACADM, ACADVL, ACBD5, ACHE, ACOT2, ACOT7, ACOT8, ACOT9, ACOX1, ACP1, ACP5, ACSL3, ACSS1, ACSS2, ACTMAP, ACTN1, ACTR1A, ACYP1, ACYP2, ADAM15, ADD3, ADGRE5, ADGRG1, ADPGK, AFDN, AFF1, AFTPH, AGPAT1, AGPAT2, AGPS, AHCYL2, AHNAK, AIMP1, AK2, AK4, AK9, AKAP7, AKAP8, AKAP8L, ALAD, ALDH3A2, ALDOA, ALDOC, ALG13, ALKBH2, ALS2, AMACR, AMDHD2, AMPD2, AMZ2, ANAPC2, ANK3, ANKHD1, ANKRD37, ANKRD54, ANKZF1, ANTKMT, ANXA3, ANXA7, AOC1, AP1M2, AP2B1, AP3B1, APEH, APH1A, API5, APLP2, APOL1, APOLD1, APP, APPL2, ARF6, ARFGAP1, ARFGAP2, ARFGEF2, ARFRP1, ARGLU1, ARHGAP17, ARHGAP26, ARHGAP44, ARHGAP5, ARHGAP8, ARHGEF1, ARHGEF16, ARHGEF7, ARIH2, ARL16, ARL6IP4, ARMC1, ARMH3, ARRB2, ARRDC2, ARSA, ARSL, ASAH1, ASB7, ASCC2, ASL, ASNS, ASPH, ASPSCR1, ATAD1, ATAD3B, ATE1, ATF4, ATF5, ATF6, ATF6B, ATF7, ATG16L1, ATG2A, ATG4B, ATG4D, ATIC, ATOX1, ATP10B, ATP1A1, ATP1B1, ATP1B3, ATP2C2, ATP5F1D, ATP5IF1, ATP5MF, ATP5MG, ATP5MK, ATP5PF, ATP6AP1, ATP6V0D1, ATP6V0E1, ATP6V0E2, ATP6V1C1, ATP6V1H, ATXN1, ATXN3, ATXN7L1, AURKAIP1, AZIN1, B3GALT5, B4GALT4, B4GALT7, B9D2, BABAM1, BABAM2, BACE2, BANF1, BANP, BAP1, BAX, BAZ2B, BBS2, BCAP31, BCL2L1, BCL2L14, BCL7B, BCOR, BDH1, BECN1, BFAR, BID, BIN3, BLOC1S1, BMP1, BNIP5, BORCS8, BPGM, BPNT1, BRD2, BRD4, BRD8, BRD9, BROX, BRWD1, BSCL2, BSPRY, BTBD2, BTN2A1, C10orf88, C11orf24, C12orf57, C19orf25, C19orf33, C1RL, C20orf96, C22orf39, C6orf132, C6orf136, C8orf33, CABIN1, CACNA1D, CACNB3, CALCOCO2, CALM1, CALML4, CAMK2D, CAMKK2, CAMLG, CAMTA1, CANX, CAP1, CAPN1, CAPN5, CAPN8, CAPZA1, CARD16, CASP3, CASP7, CASP8, CAST, CBR3, CBR4, CBY1, CCDC12, CCDC14, CCDC186, CCDC32, CCDC51, CCDC57, CCDC59, CCL15, CCL28, CCNB1IP1, CCND2, CCND3, CCNG1, CCNK, CCNL2, CCT7, CD151, CD164, CD44, CD46, CD47, CD55, CD68, CD74, CD81, CD9, CD99, CDC40, CDC42, CDC42SE1, CDC42SE2, CDH17, CDK10, CDK11A, CDK12, CDK16, CDK2AP2, CDK5RAP1, CDK5RAP3, CDK7, CDK8, CDKAL1, CDKN1A, CDX2, CEACAM1, CEACAM3, CEBPG, CEBPZOS, CEMIP2, CENPM, CENPV, CENPX, CEP104, CEP83, CEP89, CEPT1, CERS2, CERS6, CERT1, CES2, CES3, CFAP68, CFDP1, CFLAR, CHCHD10, CHCHD5, CHCHD7, CHD2, CHD8, CHD9, CHEK2, CHID1, CHLSN, CHMP1A, CHN2, CHRM3, CHST5, CHTOP, CIAO2A, CIAPIN1, CIZ1, CKB, CKLF, CLCN3, CLDN12, CLDN7, CLINT1, CLK1, CLK3, CLTB, CLTC, CMC1, CMTM8, CNIH1, CNKSR1, CNN2, CNOT2, COA1, COA8, COG3, COG4, COG8, COMMD3, COMMD5, COMT, COMTD1, COPS4, COPS7A, COPS9, COQ4, COQ8B, COX16, COX17, COX20, COX4I1, COX7A2, COX7C, COXFA4L3, CPNE1, CRACR2B, CRB3, CRCP, CREB1, CREB3L4, CREBBP, CRK, CRY1, CSDE1, CSKMT, CSNK1A1, CSNK1D, CSNK1G3, CSTB, CSTF3, CTBP2, CTNNA1, CTNNAL1, CTNNB1, CTNNBL1, CTNND1, CTSA, CTSD, CTSH, CTSS, CTTN, CTTNBP2NL, CUL1, CUL4A, CUTA, CUX1, CWC22, CWC27, CXCL2, CXCL3, CXXC5, CYB561A3, CYB5B, CYBA, CYP3A5, CYRIB, CYSTM1, DAB2, DALRD3, DAXX, DBNDD2, DCAF11, DCAF6, DCAF7, DCUN1D5, DCXR, DDAH2, DDIT3, DDR1, DDX10, DDX19A, DDX21, DDX31, DDX3X, DDX41, DDX6, DECR1, DECR2, DEDD2, DEK, DENND2D, DENND4C, DGUOK, DHDDS, DHRS12, DHRS4L2, DHX15, DHX30, DHX32, DHX35, DIAPH2, DIDO1, DIS3, DKC1, DLAT, DLD, DMAC2, DMKN, DNAJA3, DNAJA4, DNAJB2, DNAJC2, DNASE1, DNMBP, DNTTIP1, DOK1, DOK4, DOLPP1, DPAGT1, DPEP1, DPF2, DPH2, DPH6, DPH7, DPM1, DPM3, DRAM2, DRG2, DSN1, DSP, DST, DTX2, DYNC1H1, DYNC1I2, DYNLRB1, E2F4, EAPP, EBNA1BP2, ECE1, ECH1, ECHDC2, ECI2, EDF1, EEF1A1, EEF1D, EEF1E1, EEF1G, EFCAB14, EFL1, EFNA1, EHD4, EHF, EHMT1, EHMT2, EIF2A, EIF3B, EIF3D, EIF3E, EIF3K, EIF4A1, EIF4A2, EIF4E2, EIF4G1, EIF4H, EIF5A, EIF5B, EIF6, ELF1, ELF3, ELK1, ELOC, ELOVL1, ELP5, EMC10, EMC3, EML2, EMP1, ENAH, ENDOV, ENO1, ENTPD6, ENTPD8, ENY2, EOLA2, EPB41, EPB41L2, EPS8L3, ERBB3, ERCC1, EREG, ERLEC1, ERLIN2, ERN2, ERP29, ESF1, ESRP1, ESRRA, ETF1, ETFRF1, ETNK1, ETS2, EWSR1, EXD2, EXD3, EXO5, EXOC1, EXOC3, EXOC7, EXOSC2, EXTL3, EZR, FAAP20, FAH, FAHD2A, FAM110A, FAM120AOS, FAM174C, FAM177A1, FAM234A, FAM53C, FAN1, FANCC, FAS, FASTKD2, FASTKD4, FASTKD5, FAU, FBP1, FBXO3, FBXO7, FBXW2, FBXW5, FCGRT, FDFT1, FDXR, FERMT1, FGFR1OP2, FGFR4, FHIP1B, FHL2, FIBCD1, FIS1, FKBP2, FKBP9, FNDC3B, FOSB, FOXJ3, FOXK2, FOXP1, FPGS, FRMD4B, FRS2, FRYL, FSAF1, FSD1L, FTSJ1, FUBP1, FUT2, FUT3, FXR1, FXYD3, FYRD1, G3BP2, G6PC3, G6PD, GAA, GABARAPL2, GABPB2, GADD45B, GALE, GALK2, GARS1, GART, GAS2L3, GBP3, GCDH, GCFC2, GCNT1, GDI1, GFUS, GGCT, GGT6, GIT2, GJB1, GLA, GLCE, GMDS, GMNN, GNAS, GNB1L, GNL3L, GNPAT, GNPNAT1, GOLGA3, GOLM1, GORASP1, GOSR1, GPAA1, GPANK1, GPATCH2, GPBP1, GPBP1L1, GPD2, GPR160, GPR35, GPRC5A, GPRC5C, GPS1, GPT, GRAMD1A, GRAMD2B, GRB7, GRINA, GRSF1, GSKIP, GSN, GSTM3, GSTO1, GSTO2, GTF2A2, GTF2IRD2B, GUCD1, GUK1, GUSB, H2AZ2, HADHB, HARS1, HDAC1, HDAC10, HDAC11, HDAC3, HDAC8, HDLBP, HEATR5A, HERC2, HERC4, HERPUD2, HES2, HEXIM2, HIGD1A, HIKESHI, HINT1, HLA-C, HLA-DRB1, HMBOX1, HMG20B, HMGA1, HMGB1, HMGCS1, HMGN3, HMOX1, HMOX2, HNF1A, HNMT, HNRNPA1, HNRNPA2B1, HNRNPC, HNRNPDL, HNRNPF, HNRNPH1, HNRNPK, HNRNPL, HNRNPR, HNRNPUL1, HOXA6, HOXB6, HOXB7, HP1BP3, HPS1, HSBP1L1, HSD11B2, HSD17B11, HSD17B12, HSP90B1, HSPA8, HSPB1, HSPD1, HSPE1, HSPH1, HTATIP2, HTATSF1, HTRA2, HTT, IBTK, ICMT, ID1, IDH1, IDH3B, IDH3G, IDS, IFI27L2, IFIH1, IFITM1, IFNGR2, IFRD2, IFT172, IFT20, IFT27, IFT43, IFT81, IGF2BP2, IGSF8, IL10RB, IL1R2, IL1RN, IL32, IL4R, ILF2, ILKAP, IMMP1L, IMPA2, INF2, ING1, ING5, INO80C, INPP1, INPP5E, INTS11, INTS4, IP6K2, IQGAP1, IRF3, IRF7, ISCU, ISG20, ITGB1, ITGB1BP1, IVD, JMJD4, JPT2, KANK1, KAT14, KAT6B, KATNB1, KAZALD1, KCTD13, KDM1A, KDM5B, KDM5C, KEAP1, KHDC4, KHDRBS1, KHSRP, KIAA0232, KIAA1217, KIAA1328, KIAA2013, KIF16B, KIF22, KIFAP3, KIFBP, KLC1, KLF3, KLHDC3, KLHL18, KLHL24, KLK1, KMT2E, KMT5B, KPNA2, KRABD4, KRAS, KTN1, LAMC2, LARP7, LAS1L, LBR, LCMT1, LCN2, LDHA, LDLRAD4, LEPROT, LGALS3, LGALS3BP, LGALS8, LGMN, LIMK2, LIPG, LITAF, LLGL2, LMF2, LMNA, LMO7, LONP2, LPAR5, LPCAT2, LPXN, LRATD2, LRRC24, LRRFIP1, LRRFIP2, LRSAM1, LSM5, LSM7, LSR, LTA4H, LTAP1, LTBP4, LTBR, LTV1, LUC7L, LUC7L2, LUC7L3, LUZP1, LY6E, LY75, LYRM1, LYRM4, LZIC, MACC1, MACROD1, MACROH2A1, MAEA, MAGED1, MAIP1, MAN2C1, MAP1LC3A, MAP2K2, MAP3K13, MAP3K14, MAP3K8, MAP7, MAPK14, MAPK3, MAPKAP1, MAPRE2, MARCHF7, MARK2, MATCAP2, MAZ, MBNL1, MBNL2, MBOAT7, MCCC2, MCEE, MCF2L, MCL1, MCM3AP, MCM7, MCRIP1, MCRIP2, MDH2, MDK, ME3, MED11, MED13, MED15, MED17, MED20, MED25, MED7, MEPCE, MEST, METAP2, METTL1, METTL25B, METTL26, METTL8, METTL9, MFF, MFN2, MGAM2, MGAT1, MGAT4B, MGLL, MGMT, MGRN1, MGST3, MIA2, MIB2, MICA, MIEN1, MIGA2, MIIP, MINK1, MIS12, MIS18BP1, MISO1, MITD1, MKNK1, MKRN1, MLLT10, MLLT3, MLX, MMADHC, MMP15, MMP28, MOAP1, MOGAT2, MORF4L2, MORN1, MPHOSPH10, MPST, MPZL2, MROH1, MRPL11, MRPL3, MRPL42, MRPL43, MRPL51, MRPL55, MRPS12, MRPS18B, MRPS2, MRPS5, MRPS6, MSH2, MSI2, MSL1, MST1R, MT1F, MT1G, MT1X, MTA3, MTAP, MTERF4, MTFR1L, MTHFD2, MTHFS, MTM1, MTMR11, MTMR14, MTMR2, MTO1, MTRES1, MTRF1, MTUS1, MTX1, MUC12, MUC20, MXD3, MYADM, MYB, MYC, MYEOV, MYH9, MYL12A, MYL6, MYL6B, MYO10, MYO19, MYO1B, MYO5B, MYO6, MZT2B, N4BP2L2, NAA10, NAA38, NAA60, NABP1, NACA, NADSYN1, NAE1, NAMPT, NAP1L1, NAP1L4, NAPRT, NARF, NASP, NAT9, NAXD, NBEAL1, NBL1, NBN, NBPF1, NBR1, NCK1, NCOA4, NCOA7, NCOR1, NCSTN, NDRG1, NDRG2, NDUFA11, NDUFA3, NDUFA9, NDUFAF3, NDUFAF6, NDUFB11, NDUFB2, NDUFB4, NDUFB6, NDUFS5, NECAB3, NECAP2, NECTIN2, NEDD4L, NEIL1, NEK3, NELFE, NET1, NEU4, NFATC3, NFE2L2, NFKBIZ, NHLRC3, NICOL1, NIPA2, NISCH, NKTR, NLRC5, NLRP2, NMRAL1, NMT1, NOC2L, NOL8, NOLC1, NONO, NOP2, NOP56, NOP58, NOSIP, NOXA1, NPDC1, NPEPPS, NPRL2, NQO1, NR1H3, NR1I2, NR4A1, NRDC, NSD3, NSMCE4A, NT5C, NT5C3A, NT5C3B, NTHL1, NUAK2, NUB1, NUDCD1, NUDT12, NUDT2, NUP160, NUP214, NUP42, NUP85, NUP88, NUTF2, NVL, OAZ1, OCEL1, OCIAD2, ODF2L, OFD1, OGFOD3, OPA1, OPTN, ORC3, ORC4, ORC6, ORMDL1, OS9, OSBPL8, OTUB1, OXNAD1, OXR1, P4HB, PABPC1, PABPC1L, PABPN1, PAFAH1B3, PAIP1, PAIP2, PAK1, PAK2, PALLD, PAM, PAM16, PAN2, PAPOLA, PARL, PARP2, PAWR, PBDC1, PBX1, PCBP4, PCCA, PCCB, PCF11, PCGF3, PCID2, PCIF1, PCMTD2, PCSK6, PDCD11, PDCD4, PDCD5, PDE4DIP, PDIA4, PDIA6, PDLIM7, PDSS2, PEMT, PEX13, PEX2, PFKFB3, PFN2, PGAP2, PGCKA1, PGPEP1, PHB1, PHETA1, PHF20, PHF3, PHGR1, PHLDB3, PI4KB, PICALM, PIEZO1, PIGL, PIGN, PIGO, PINX1, PIP5K1B, PITRM1, PKIG, PLA2G2A, PLA2G6, PLAC8, PLAUR, PLCB4, PLEKHA7, PLEKHB1, PLEKHB2, PLEKHG6, PLPBP, PLPP1, PLPP3, PMEPA1, PMM1, PMM2, PMPCA, PNISR, PNKD, PNKP, PNN, PNPLA2, PNPLA8, POC1B, POFUT2, POFUT4, POGZ, POLD1, POLL, POLR1C, POLR1D, POLR2I, POLR3F, POMP, POMT1, PON2, POP5, PPARA, PPARG, PPAT, PPCS, PPFIBP1, PPFIBP2, PPHLN1, PPIA, PPIG, PPP1R12A, PPP1R12B, PPP1R14B, PPP1R15A, PPP1R16A, PPP1R1B, PPP1R36, PPP1R7, PPP2R1B, PPP3CB, PPP4C, PPP4R1, PPP4R3B, PRCP, PRDX1, PRDX2, PRH1, PRKAA1, PRKAB1, PRKAB2, PRKAG1, PRKAG2, PRKAR1A, PRKCSH, PRMT1, PRMT7, PRPF40A, PRPS2, PRR3, PRSS3, PRXL2B, PRXL2C, PSENEN, PSMA4, PSMA6, PSMA7, PSMB8, PSMG1, PSMG3, PSMG4, PSPC1, PTGES3, PTK2, PTPN11, PTPN18, PTPRK, PTPRO, PTRH2, PUDP, PUF60, PUM2, PUS7, PWWP2A, PWWP3A, PYCARD, PYCR3, PYGL, PYM1, QARS1, QSOX1, QTRT1, RAB17, RAB1B, RAB3GAP1, RAB3IP, RAB40C, RAB5IF, RAB7A, RABAC1, RABEP1, RABEPK, RABGAP1L, RABGEF1, RABGGTA, RAC1, RAF1, RALB, RANBP1, RAP1A, RARRES2, RASA1, RASEF, RASSF1, RBCK1, RBFOX2, RBIS, RBM12, RBM27, RBM3, RBM34, RBM39, RBM4, RBM42, RBM47, RBM7, RBMX, RBPMS, RCC1, RCOR3, RDH5, RECQL5, REEP6, RELA, RERE, RETREG1, RFC3, RGL3, RGS14, RGS16, RHBDD2, RHOA, RHOG, RHOT2, RIC1, RIGI, RIN2, RIOK2, RIOX2, RIPK1, RIPK3, RLIG1, RMDN1, RNASEH2B, RNASEK, RNASET2, RND3, RNF111, RNF114, RNF126, RNF14, RNF146, RNF167, RNF181, RNF216, RNF217, RNF34, RNF43, RNF7, RNGTT, RNH1, RNPS1, ROCK1, RORC, RPAP3, RPE, RPH3AL, RPL10, RPL10A, RPL11, RPL12, RPL13, RPL15, RPL17, RPL18A, RPL21, RPL22L1, RPL27A, RPL28, RPL30, RPL31, RPL32, RPL34, RPL35A, RPL36, RPL37, RPL37A, RPL38, RPL39, RPL41, RPL5, RPL9, RPLP0, RPN1, RPP21, RPP25L, RPS11, RPS14, RPS18, RPS19BP1, RPS20, RPS24, RPS25, RPS27, RPS6KB1, RPS7, RPS8, RPSA, RPUSD3, RRM1, RRM2, RRP36, RSF1, RSPRY1, RSU1, RTKN, RTN4, RUBCNL, RWDD2A, RXRB, S100A13, S100A4, SAAL1, SAC3D1, SAFB2, SARNP, SARS2, SAT1, SATB1, SCAF11, SCAMP3, SCAP, SCMH1, SCML1, SCNM1, SCNN1A, SCOC, SCRIB, SCRN2, SCRN3, SCYL2, SDAD1, SDCBP2, SDF4, SDHA, SDHAF2, SEC11A, SEC11C, SEC13, SEC16A, SEC23IP, SEC24C, SEC61G, SELENOK, SELENOO, SELENOS, SELENOW, SEMA4A, SEMA4B, SEPTIN2, SEPTIN8, SEPTIN9, SERBP1, SERF2, SERGEF, SERINC3, SERPINA1, SERPINB6, SERPINH1, SET, SF1, SF3A1, SF3B1, SF3B2, SFT2D1, SH2B1, SH2D3A, SH3BP4, SH3KBP1, SH3RF2, SHISA5, SHLD1, SHOC2, SIGIRR, SIL1, SINHCAF, SIPA1L3, SIRAL2, SIRT7, SKIC3, SKIL, SKP2, SLC1A5, SLC20A1, SLC25A16, SLC25A22, SLC25A23, SLC25A26, SLC25A3, SLC25A36, SLC25A45, SLC29A1, SLC33A1, SLC35A2, SLC35A4, SLC35B2, SLC35E1, SLC35F5, SLC37A1, SLC38A10, SLC38A5, SLC39A1, SLC39A4, SLC39A7, SLC44A2, SLC44A3, SLC52A2, SLC52A3, SLC66A1, SLC75A1, SLC9A8, SLC9D1, SLCO4A1, SMAGP, SMAP1, SMARCAL1, SMARCC2, SMC3, SMC4, SMCO4, SMG6, SMIM19, SMIM22, SMIM7, SMPDL3A, SMUG1, SNAP47, SNAPC2, SND1, SNORC, SNRNP70, SNRPB, SNRPC, SNRPE, SNX11, SNX13, SNX14, SNX6, SOAT1, SOD2, SOD3, SP140L, SPAG9, SPATA13, SPATS2L, SPG11, SPG7, SPIN1, SPINT1, SPNS1, SPON2, SPOUT1, SPRY2, SPSB3, SQSTM1, SRA1, SRC, SRI, SRM, SRP68, SRP9, SRPK2, SRRM1, SRRM2, SRSF10, SRSF2, SRSF3, SRSF4, SRSF6, SRSF7, SSB, SSBP4, SSNA1, SSR1, SSR2, SSU72, ST6GALNAC1, STAG2, STARD10, STAU2, STIP1, STK25, STK32C, STOML2, STX18, STX19, STX4, STYXL1, SUCLA2, SUCLG1, SUCO, SULF2, SUN1, SUPT20H, SUPT4H1, SUPT5H, SUPT7L, SURF4, SYNCRIP, SYTL4, SZRD1, TAF1D, TAF2, TAF6, TALDO1, TANK, TAOK2, TAPBP, TARBP2, TBC1D23, TBC1D30, TBC1D9B, TBCCD1, TBCE, TBK1, TBL1XR1, TBP, TBXAS1, TC2N, TCAIM, TCERG1, TCTA, TCTN1, TCTN3, TDP2, TEAD3, TECR, TENT2, TENT5A, TEP1, TERF1, TES, TFEB, TFG, TGFBR2, TGIF1, THAP2, THAP4, THAP7, THNSL1, THOC3, THYN1, TIMM8B, TIPARP, TKT, TLCD3A, TLE1, TLE5, TLN1, TM2D2, TM7SF2, TM9SF1, TMBIM4, TMC4, TMC5, TMC7, TMED4, TMEM123, TMEM126B, TMEM128, TMEM138, TMEM141, TMEM14B, TMEM165, TMEM175, TMEM176A, TMEM179B, TMEM184B, TMEM205, TMEM218, TMEM230, TMEM242, TMEM243, TMEM254, TMEM258, TMEM38B, TMEM41B, TMEM44, TMEM59, TMEM63B, TMEM70, TMEM79, TMEM80, TMEM87A, TMEM8B, TMEM9B, TMF1, TMPO, TMT1A, TMUB2, TMX2, TNFRSF6B, TNIP2, TNPO3, TNRC6B, TOM1L1, TOP2B, TOR1AIP1, TOR2A, TOX4, TP53, TP53I11, TPCN1, TPD52, TPD52L2, TPM1, TPM4, TPP2, TPR, TPT1, TPX2, TRABD, TRABD2A, TRAPPC10, TRAPPC12, TRAPPC2, TRAPPC2L, TRAPPC5, TRAPPC9, TREX1, TRIM2, TRIM27, TRIM4, TRMT2A, TRMT2B, TRMU, TRPM4, TRUB1, TSC22D2, TSC22D3, TSEN2, TSEN34, TSKU, TSLIG1, TSPAN12, TSPAN15, TSPAN17, TSPAN8, TSSC4, TTC14, TTC17, TTC32, TTC39A, TTC4, TTC8, TTI1, TTLL12, TUBA1A, TUBA4A, TUBB2A, TUBGCP2, TWF1, TWF2, TWNK, TXNRD1, TYW5, UAP1, UBA3, UBAP2L, UBC, UBE2D1, UBE2D3, UBE2E3, UBE2G2, UBE2L6, UBE2V1, UBE3A, UBE3D, UBE4B, UBL5, UBR4, UBTF, UBXN4, UEVLD, UGP2, ULK3, UNG, UPP1, UQCR10, UQCRQ, URGCP, UROS, USO1, USP15, USP34, USP38, USP47, USP48, UXT, VAC14, VASP, VCF1, VCF2, VCP, VDAC1, VGLL4, VILL, VKORC1, VKORC1L1, VMP1, VPS11, VPS13B, VPS16, VPS26A, VPS28, VPS29, VPS45, VRK1, VRK3, VSIG10, VWA5A, WAC, WAPL, WARS1, WASHC2C, WASHC3, WBP1, WDR4, WDR54, WDR55, WDR73, WDR75, WFDC3, WIPI2, WRAP73, WSB1, WSB2, WTAP, WWP2, XAF1, XBP1, XPNPEP3, XPO1, XRCC4, XRCC6, XTBD1, YBEY, YBX1, YEATS4, YES1, YIF1A, YIF1B, YIPF2, YIPF3, YIPF5, YIPF6, YJU2B, YME1L1, YPEL3, YPEL5, YWHAQ, YWHAZ, ZBED1, ZBTB17, ZBTB38, ZC3H15, ZCCHC17, ZCCHC9, ZCRB1, ZFAND1, ZFAND5, ZFTRAF1, ZFYVE21, ZG16B, ZKSCAN1, ZMYND8, ZNF160, ZNF195, ZNF207, ZNF274, ZNF277, ZNF281, ZNF292, ZNF302, ZNF317, ZNF32, ZNF37A, ZNF394, ZNF397, ZNF44, ZNF446, ZNF468, ZNF514, ZNF524, ZNF566, ZNF600, ZNF608, ZNF621, ZNF638, ZNF649, ZNF664, ZNF706, ZNF749, ZNF75A, ZNF814, ZNF83, ZNF836, ZNF875, ZNF880, ZNF91, ZNG1B, ZNG1E, ZNHIT1, ZRANB2, ZRSR2, ZSCAN21, ZSCAN31, ZSWIM7

Column: pwaf049_suppl_supplementary_table_8.xlsx-DCU_in_each_patient-Gene_Symbol
Genes (498): A1CF, ABCD3, ABCF3, ACBD5, ACOT7, ACOT9, ACOX1, ACP1, ACSS2, ACYP2, ADD3, ADGRE5, AGPAT2, AHNAK, AK2, ALDH3A1, AMDHD2, ANXA7, AOC1, AP1M2, AP3B1, APH1A, API5, APLP2, APP, APTX, ARFRP1, ARHGEF1, ARRB2, ARRDC2, ASB7, ASPH, ATE1, ATF7, ATG4B, ATP5IF1, ATP5MF, ATP6V0B, ATP6V1H, ATXN3, ATXN7L1, BABAM2, BACE2, BAX, BCAP31, BCLAF1, BORCS8, BRWD1, BSCL2, BSG, BTN2A1, C12orf57, C19orf33, C6orf136, CACNB3, CARD16, CCDC186, CCL28, CCND3, CCNL2, CCT7, CD44, CD46, CD55, CD68, CD81, CDK16, CDK7, CEACAM1, CENPM, CERS6, CERT1, CES3, CFLAR, CHCHD10, CHCHD7, CHEK2, CHID1, CHN2, CHTOP, CIAO2A, CKLF, CLCN3, CLINT1, CLTB, CMTM8, CNN2, COPS4, COPS7B, CRACR2B, CRB3, CRK, CSDE1, CSNK1A1, CSNK1D, CSTF3, CTNNA1, CTNNAL1, CTNNBL1, CTSC, CTSS, CTTN, CUL4A, CUTA, CXorf38, CYB561A3, DAB2, DALRD3, DCAF6, DCTN3, DDX21, DENND2D, DGUOK, DHRS4L2, DIDO1, DIS3, DMAC2, DNAJA3, DNAJB2, DNMBP, DOK1, DOLPP1, DPM3, DYNC1I2, EBNA1BP2, ECE1, ECI2, EDRF1, EEF1D, EFNA1, EHMT2, EIF4E2, EIF4G1, EIF4H, EMC9, EML2, ENY2, EPB41L2, ERBB3, ERCC1, ERLIN2, ERN2, ERP29, ETF1, EWSR1, FAM120AOS, FAN1, FAS, FASTKD4, FBXO7, FHIP1B, FKBP9, FLAD1, FOXP1, FPGS, FSAF1, FSD1L, FTSJ1, FXR1, FXYD3, GALK2, GART, GCFC2, GGT6, GIT2, GMPR2, GORASP1, GOSR1, GOSR2, GPBP1, GPS1, GSN, GSTO1, GUK1, HCFC1R1, HERC4, HMGA1, HMGB1, HMGN3, HNMT, HNRNPA1, HNRNPA2B1, HNRNPC, HNRNPH1, HPGD, HSPH1, HTATIP2, ID1, IDH3G, IDS, IFNGR2, IFT27, IFT81, IL17RE, IL1RN, IL32, ILF2, INF2, ING4, INTS11, IP6K2, IRF7, ISCU, KDM1A, KIFAP3, KMT5B, KRAS, KTN1, LAMP2, LAS1L, LDHA, LGALS8, LLGL2, LMNA, LPXN, LRRFIP1, LSM5, LTAP1, LUC7L, LUC7L2, LUC7L3, LYRM4, MAEA, MAP7, MAPKAP1, MAPRE2, MAZ, MBNL1, MBOAT7, MCM7, MDH2, MED15, MEPCE, MEST, METTL1, METTL13, METTL26, METTL8, METTL9, MFF, MGAT4B, MGLL, MIA2, MICA, MLLT3, MMP28, MPST, MRPL11, MRPL43, MRRF, MT1G, MTA3, MTMR14, MTX1, MXD3, MYB, MYC, MYL6, MYO1B, NAA38, NAE1, NAP1L1, NBN, NCBP2, NCOA7, NDRG2, NDUFB11, NDUFB4, NECTIN2, NEDD4L, NET1, NFATC3, NFKBIZ, NHLRC3, NISCH, NOL8, NOLC1, NOSIP, NQO1, NR1I2, NT5C3A, NUP160, NVL, OGFOD3, ORC3, OXNAD1, OXR1, PABPN1, PAIP1, PAM, PARD3, PARL, PBDC1, PCMTD2, PDCD4, PDIA6, PFN2, PHETA1, PI4KB, PICALM, PIGO, PINX1, PLEKHB1, PLEKHB2, PMEPA1, PNKD, POFUT2, POLD1, POLR1D, POMT1, PPFIBP2, PPHLN1, PPIA, PPP1R12B, PPP1R1B, PPP1R7, PPP2R1B, PPP4R1, PPP4R3B, PPRC1, PRKAG1, PRKAG2, PRMT1, PRORP, PRPS2, PSMA6, PSMG1, PSMG4, PTGES3, PTPRE, PTRH2, PUDP, PUF60, PWWP2A, PYCARD, PYM1, QSOX1, RAB3IP, RABEPK, RAC1, RAD51C, RAF1, RANBP1, RASSF1, RBCK1, RBFOX2, RBM6, RBPJ, RCC1, RCN2, RECQL5, RETREG1, RFC3, RFXANK, RHBDD2, RHOA, RIOK2, RNF34, RNF7, RNPS1, RORC, RPH3AL, RPL11, RPL28, RPS24, RSU1, RTKN, RTN4, SCNM1, SCNN1A, SCRN2, SDCBP, SEC11A, SEC13, SEPTIN9, SERBP1, SET, SF3B1, SHISA5, SHLD1, SIRAL1, SLC25A26, SLC35A2, SLC35B2, SLC35F5, SLC38A10, SLC44A2, SLC9D1, SMAP1, SMARCC2, SMUG1, SNRPB, SNX14, SOAT1, SOD2, SPATS2L, SPINT1, SPNS1, SQSTM1, SRI, SRP9, SRPK2, SRSF10, SRSF11, SSBP4, STAG2, STIP1, STK32C, STOML2, SUCO, SURF4, SYNCRIP, SZRD1, TAOK2, TAPBP, TBC1D9B, TCERG1, TERF1, TGIF1, TGOLN2, THAP4, TLCD3A, TLE5, TM2D2, TMC5, TMED4, TMEM128, TMEM14B, TMEM59, TMEM9B, TMF1, TMPO, TMUB2, TMX2, TNIP2, TOR1AIP1, TPCN1, TPD52, TPM4, TRABD2A, TRIM4, TSC22D3, TSLIG1, TSPAN17, TSSC4, TSTD1, TTC14, TTC17, TUBA4A, TXNRD1, UBA3, UBE2C, UBE2D1, UBE2V1, UBE3A, UBTF, UEVLD, UFM1, UGP2, UNG, UQCR10, USO1, USP38, USP47, USP48, UXT, VCF1, VCF2, VGLL4, VKORC1, VPS11, VPS16, VPS26A, VPS29, VRK3, VWA5A, WASHC2C, WASHC3, WDR54, WIPI2, WTAP, WWP2, YIF1A, YIF1B, YPEL3, ZCCHC17, ZMYND8, ZNF160, ZNF195, ZNF207, ZNF274, ZNF317, ZNF44, ZNF566, ZNF623, ZNF644, ZNG1B, ZNG1E

Column: pwaf049_suppl_supplementary_table_9.xlsx-Table_S5-Hugo_Symbol
Genes (1105): A3GALT2, ABAT, ABCA12, ABCA13, ABCA3, ABCC12, ABCC6, ABTB3, ACACB, ACAN, ACLY, ACOXL, ACTBL2, ACTN2, ACTR1A, ACTR8, ADAM2, ADAM23, ADAM29, ADAMTS2, ADAMTS6, ADAMTS7, ADCY5, ADGRA1, ADGRD1, ADGRE5, ADGRF4, AGTPBP1, AGXT2, AHDC1, AIPL1, AKAP9, ALDH1L1, ALG13, ALG5, ALPK1, AMBRA1, AMER1, ANK1, ANK3, ANKRD12, ANKRD18B, ANKRD28, ANKRD36, ANKRD36C, ANKRD52, ANO8, ANP32A, AOC3, AP3M1, APBA3, APBB1IP, APC, APOB, APOBEC1, AQP7, AQP9, AR, ARAP3, ARC, ARHGAP30, ARHGAP42, ARHGAP6, ARHGEF18, ARID1A, ARIH2, ARMC3, ARMCX4, ARNT, ARSB, ARSL, ASAH1, ASB10, ASB18, ASB3, ASCL4, ASTN2, ATAD3A, ATP10D, ATP13A5, ATP2B2, ATP6V0A1, ATP6V1H, ATP8A1, ATP8B2, ATP8B4, ATP9A, ATXN10, AXDND1, BABAM2, BACH1, BAHCC1, BAIAP2, BANF2, BARX1, BCORL1, BIVM-ERCC5, BLMH, BLTP1, BMAL1, BMPR2, BPIFB1, BRAF, BRD8, BRD9, BRINP1, BRINP3, BROX, BSN, BTN3A2, C16orf96, C1RL, C2CD4C, C4A, C8orf34, C8orf82, CACNA1D, CACNA1F, CACNA1G, CACNA1I, CACNA2D4, CACNG8, CAMSAP1, CARD11, CARNMT1, CATSPERB, CBX2, CBX4, CBX6, CBX7, CBY1, CCDC141, CCDC148, CCDC149, CCDC166, CCDC180, CCDC38, CCDC39, CCDC6, CCDC60, CCDC68, CCN5, CCT8L2, CD163L1, CD164, CD1C, CD34, CD46, CD48, CD5L, CD80, CDC73, CDCA7L, CDH17, CDH18, CDH22, CDH8, CDH9, CDK20, CDKL1, CDKL2, CEL, CELF4, CEP126, CEP135, CEP152, CEP162, CEP295, CEP295NL, CES1, CFAP65, CFD, CHD4, CHST13, CILK1, CIMIP1, CIP2A, CISH, CIT, CKAP2, CLASRP, CLCN7, CLCNKA, CLEC11A, CLEC1A, CLMN, CLP1, CLTC, CLUH, CMIP, CMPK2, CNDP1, CNGB3, CNIH3, CNOT1, CNTN3, CNTN4, CNTNAP2, CNTNAP4, COL11A2, COL12A1, COL13A1, COL1A2, COL28A1, COL6A5, COL7A1, COL9A3, COQ2, CORO1B, CORO2A, COX7A2, CPAMD8, CPT1C, CRACR2A, CRACR2B, CREBBP, CRNN, CROCC2, CRTC3, CRYBG2, CSF2RA, CSMD3, CSN3, CSNK1G1, CTBP1, CTHRC1, CTIF, CTNNA2, CTNNA3, CTNNB1, CTNND1, CUBN, CUEDC1, CUX1, CWH43, CXCL13, CYB561D1, CYBRD1, CYP11B2, CYP1A1, CYP2C18, CYP2E1, CYP46A1, CYP4B1, CYRIB, DACT1, DAOA, DAPK1, DCAF1, DCAF5, DCBLD1, DCDC1, DCDC2C, DCHS1, DCLK2, DCST2, DCTN2, DDX11, DDX23, DDX39B, DDX56, DEFB116, DEFB132, DENND10, DGKI, DGKK, DHRS4L2, DIAPH3, DICER1, DLEC1, DLG5, DLGAP3, DMAC2, DMRTA1, DNAH11, DNAH3, DNAH6, DNAH9, DNAJA3, DNAJC5B, DOCK3, DOCK4, DOK5, DPEP3, DPYD, DRP2, DSCAM, DSEL, DUOXA1, DUS4L-BCAP29, DYNC1I1, E4F1, ECI2, ECM2, EDIL3, EEA1, EFCAB5, EFCAB8, EHMT1, EIF4A2, EIF4E2, EIF5B, ELAC2, ELL, ELOA, ELP5, EML1, ENOX1, ENTR1, EPHA4, EPHA5, EPHA7, EPHB6, EPM2A, EPS15, ERBB3, ERC2, ERLIN1, ESAM, ESM1, ESPNL, ESYT2, ETFB, ETV5, ETV6, EVC2, EXT2, F5, FAM131A, FAM149B1, FAM174B, FAM184B, FAM47B, FAM76B, FANCA, FANCI, FARP2, FARSA, FAT2, FAT3, FBL, FBLIM1, FBLN1, FBLN5, FBN2, FBN3, FBXW10B, FBXW7, FCF1, FCN2, FERD3L, FEZF2, FGF10, FGF19, FLAD1, FLRT2, FMN1, FN1, FNDC1, FNIP2, FOXK2, FREM3, FRK, FRZB, FSIP2, FSTL4, GABRE, GALNT18, GAS2L1, GAS7, GATA6, GBA3, GBP5, GCK, GDF3, GEMIN2, GFPT1, GFRA1, GFUS, GGACT, GJD4, GLB1, GLG1, GLUD1, GNAS, GNAT3, GNG11, GOLGA6L2, GOLGA8S, GORASP2, GPBP1L1, GPR179, GPR26, GPR78, GPR83, GPRASP1, GPRASP2, GRAMD2A, GTPBP6, GTSE1, GUCY1A1, GUCY2C, GUSB, H4C5, HAS2, HCN3, HDAC4, HDAC7, HELZ, HEPH, HERC2, HES5, HEY2, HLA-DQB2, HMCN1, HMCN2, HMGCLL1, HNRNPCL1, HNRNPH3, HNRNPUL1, HOMER2, HOXA9, HOXB1, HOXB3, HPF1, HRC, HS3ST5, HSH2D, HTRA1, HTT, HYCC1, ICE2, IDH3A, IER2, IFNGR2, IGF1R, IGFBPL1, IGLON5, IKZF1, IL12RB2, IL1RAPL1, IL33R, IL5RA, INPP5F, INTS1, IQGAP2, IQSEC1, IQSEC2, IRAK2, IRF2BP2, IRGC, IRX3, IRX4, ISLR2, ITCH, ITGAX, ITM2A, ITPR3, ITSN2, IVL, JADE1, JAKMIP2, JAM3, JRK, KAT6B, KATNAL1, KBTBD11, KCNA1, KCNA5, KCNC2, KCND1, KCNH1, KCNH2, KCNH6, KCNIP2, KCNJ18, KCNJ4, KCNK9, KCNQ5, KCNT1, KCNV1, KCTD17, KDM2B, KDM4A, KDR, KEL, KHDC1, KIAA0408, KIAA0586, KIAA1210, KIAA1549, KIAA1549L, KIAA1671, KIDINS220, KIF19, KIF2B, KIF6, KIRREL2, KLF5, KLHL24, KLHL41, KLHL9, KMT2A, KMT2B, KRAS, KRT5, KRT72, KRTAP10-7, KSR1, L3MBTL4, LAMA2, LCORL, LCP2, LDB3, LEFTY2, LHX1, LILRB3, LIMK1, LIMS1, LIX1L, LLGL2, LMNB1, LMTK3, LPA, LPP, LRCH1, LRP1, LRP1B, LRRC37A3, LRRC47, LRRIQ3, LTB4R2, MACROH2A2, MAGI2, MAMDC4, MAOB, MAP1S, MAP2, MAP3K21, MAP3K5, MAP3K6, MAP3K9, MAPK8IP3, MASP1, MAST1, MBNL3, MCC, ME1, MED13L, MED19, MEFV, MEI4, MEOX1, MERTK, METAP1, METTL15, METTL21C, METTL25B, METTL2B, MIDEAS, MINAR1, MIP, MME, MMP12, MMP2, MMP26, MMP28, MN1, MOB3A, MOCS1, MOV10, MPV17L2, MRC2, MROH9, MRPL44, MS4A3, MSH5, MST1, MST1R, MSTO1, MTPAP, MTR, MTUS2, MUC16, MUC19, MUC5AC, MUC6, MVP, MXRA8, MYBPC1, MYBPH, MYEF2, MYH2, MYH3, MYH7, MYO18B, MYO1F, MYO3A, MYOM1, MYT1L, NAALADL2, NAT10, NAV2, NAV3, NBEA, NBPF1, NBPF11, NBPF12, NBPF26, NCAM2, NCAPG2, NCF2, NCKAP1L, NCKAP5, NCOA6, NCOR1, NDUFV2, NECTIN2, NEDD1, NEFH, NELL1, NES, NHLRC1, NHSL1, NIPBL, NKAIN4, NKX1-1, NKX2-1, NLE1, NLRP14, NLRP3, NLRP5, NME8, NMI, NOS1, NOS2, NPBWR1, NPC1L1, NPDC1, NPIPB5, NPR1, NR1H3, NR2E3, NR2F2, NRDC, NSD1, NSD2, NSMCE1, NSRP1, NSUN7, NT5C1B, NT5DC2, NT5DC3, NTN4, NTRK3, NUDC, NUDT14, NUF2, NUGGC, NUMA1, NUP133, NUP210L, OBSCN, OGFOD3, OLFML2A, OR10A7, OR10G7, OR10K1, OR12D2, OR1L6, OR2C3, OR2T12, OR2T27, OR2T35, OR2W3, OR4K14, OR51I2, OR7C1, OR8H1, ORC1, ORC3, OS9, OTOGL, OTUD7A, OTUD7B, OXLD1, P4HA3, PAPPA, PARG, PARP2, PARP4, PCBP1, PCBP2, PCDH11Y, PCDHA2, PCDHA7, PCDHB12, PCDHB13, PCDHB15, PCDHB2, PCDHB7, PCDHGA12, PCLO, PCOLCE2, PCSK5, PDAP1, PDCD1LG2, PDCD4, PDE10A, PDE2A, PDE6B, PDE6C, PDGFRL, PDZD8, PDZRN4, PEBP4, PENK, PFKL, PGAM4, PGM5, PHACTR3, PHF21A, PHF21B, PHKB, PHLDB2, PIBF1, PICK1, PIK3AP1, PIK3CA, PIWIL2, PKP3, PLA2G7, PLB1, PLCB4, PLCG2, PLEC, PLEKHA1, PLEKHG1, PLEKHG7, PLOD1, PLOD3, PLS3, PLXNA3, PNN, PNPLA6, POGLUT3, POLG, POLQ, POLR1B, POLR3D, POLRMT, POTEA, POTEC, POTEJ, POU4F3, PPAN-P2RY11, PPFIA3, PPFIA4, PPIG, PPM1L, PPP1R14A, PPP1R3C, PPP1R9A, PRAF2, PRAMEF11, PRAMEF2, PRDM6, PRH1, PRICKLE3, PRKAG1, PRKD1, PRKDC, PRODH2, PROSER1, PROSER2, PRPF39, PRR14L, PRR32, PRR33, PRSS3, PRTN3, PSMD8, PSMG1, PSRC1, PTBP2, PTCHD4, PTEN, PTH1R, PTPN9, PTPRD, PTPRF, PTPRG, PTPRN2, PTPRT, PUS1, PXDNL, PYROXD2, RAB31, RAB40B, RAB40C, RABGAP1L, RAD21L1, RAD51C, RAD54L2, RAI14, RALGAPB, RAPGEF5, RAPGEF6, RASGEF1C, RASSF4, RB1CC1, RBBP6, RBM10, RCBTB1, RCCD1, RDH13, RECK, RELN, REM1, RERG, REXO5, RFX1, RGS20, RIMS1, RIMS2, RIN3, RIPOR3, RNASEH2B, RNF19B, RNF20, RNF213, RNF40, RNF44, RO60, ROBO2, RPGRIP1L, RPH3AL, RPL10, RPRD1A, RSPO3, RTL3, RTL9, RTN1, RTP2, RTTN, RUNX1T1, RXFP3, RYR1, RYR2, RYR3, SACS, SALL4, SASS6, SCAMP3, SCARB2, SCNN1A, SCRT2, SCUBE3, SDAD1, SEC23B, SEC24B, SEC24D, SELENBP1, SEMA5A, SEMA6C, SENP2, SENP3, SEPTIN10, SESN3, SETD2, SFRP2, SGCG, SGIP1, SHE, SHOX, SHROOM2, SHROOM4, SIN3B, SIRT5, SIX4, SKA3, SLC10A5, SLC15A4, SLC16A14, SLC19A2, SLC22A7, SLC25A13, SLC25A45, SLC2A12, SLC2A2, SLC2A6, SLC32A1, SLC35F1, SLC35F4, SLC44A5, SLC45A3, SLC4A4, SLC5A3, SLC6A15, SLC6A3, SLC6A5, SLIT1, SLIT3, SLX4, SMAD3, SMC1A, SMCHD1, SMCR8, SMIM18, SMYD2, SND1, SNORC, SNTG2, SNX13, SORCS1, SOX30, SOX9, SP100, SPATA31D1, SPEG, SPHKAP, SPMIP8, SPNS1, SPRED3, SPTA1, SPTBN2, SPTLC2, SRGAP3, SS18L1, SSC5D, ST7L, STAB1, STMN4, STOX1, STRADB, SUCLA2, SUN5, SUPT16H, SUPT5H, SV2A, SVOP, SWAP70, SYS1, SYTL4, TAB3, TAF3, TAF4, TAFA1, TAGLN3, TAOK2, TAPBP, TARS1, TATDN1, TBC1D2B, TBX5, TCEANC, TCF7L2, TECR, TECTA, TENM1, TENM2, TENT5D, TEX46, TFEB, TFPI2, TG, TGFB2, THBS2, THOC1, THSD7A, TIAM1, TIE1, TIMELESS, TIPE1, TLR3, TLR8, TM4SF4, TMCC1, TMEM132B, TMEM132C, TMEM150C, TMEM219, TMEM225, TMEM244, TMEM33, TMTC4, TNC, TNFSF12-TNFSF13, TNK2, TNNI2, TNPO1, TNPO2, TNRC6A, TOLLIP, TOM1, TOR1AIP1, TOX3, TP53, TPTE, TRAF3IP2, TRAF4, TRIM14, TRIM26, TRIM27, TRIM31, TRIM33, TRIM58, TRPC4, TRPC7, TRPM4, TRPV5, TSC2, TSHZ3, TSKS, TSN, TSPAN11, TTC33, TTC6, TTI1, TTN, TUBGCP5, TULP4, TUT4, TXNDC8, TYRO3, UAP1, UBASH3A, UBB, UBE2N, UBE3B, UBOX5, UBP1, UNC5D, UNC79, UNC80, UROC1, USF3, USP16, USP17L1, USP54, USP8, UTP20, UVSSA, VAMP7, VCPIP1, VPS13B, VPS16, VRK1, VWA8, WDPCP, WDR36, WDR37, WDR59, WDR74, WDR75, WIPF1, WNT10A, WNT3A, WWP1, XKR7, XRN1, XRRA1, YARS2, YIPF1, ZAR1, ZBTB11, ZBTB21, ZBTB49, ZC3H13, ZC3H18, ZCCHC12, ZDHHC24, ZDHHC3, ZER1, ZFHX4, ZFPM2, ZIK1, ZNF106, ZNF143, ZNF214, ZNF268, ZNF391, ZNF395, ZNF407, ZNF423, ZNF461, ZNF484, ZNF518B, ZNF543, ZNF552, ZNF562, ZNF574, ZNF585B, ZNF592, ZNF638, ZNF766, ZNF787, ZNF831, ZNF835, ZNF865, ZNF888, ZNF91, ZNG1E, ZSCAN23, ZYG11B
